Paper: PMC6447073
Source: Rummagene, which extracts columns of genes from supplementary tables. Genes are given as human symbols even where the study used another organism, and not in the table's order.

Column: NIHMS1518047-supplement-1.docx-3-Genec
Caption: in most ORFs8. Most defective proviruses had defects affecting most HIV-1 genes (Fig. 1b, **Table S1**)
Genes (51): POM121C, STAT5B, ZNF587B, LEMD3, RHOT1, TNRC6C, IREB2, SANBR, NAB1, UBA2, MAP3K5, KLF12, DDX10, SETX, SYPL1, ITM2A, POM121, RPS26, BCAS3, KIAA0319L, APPBP2, CLDND1, BACH2, BICRAL, MSH3, FXYD5, RSBN1, RAB2A, IMMP2L, DYNLT2B, SLAMF6, ZNF563, BRD4, TNRC6A, CBFB, TLK2, METTL2B, YWHAQ, ZC3H4, RANBP9, RFX3, TBC1D24, TAB2, RNF216, SORL1, HROB, HLF, HBS1L, RAB6A, ARRB1, FAF2
